Source: Rummagene, which extracts columns of genes from supplementary tables. Genes are given as human symbols even where the study used another organism, and not in the table's order.

Genes (192): C11orf87, SLC35F2, GCSH, GDNF, IL7R, TNFRSF25, CTNNBIP1, TMEM201, RNF207, AURKA, SLC2A5, VAMP3, LRRCC1, HOATZ, WRAP73, ERRFI1, IL17C, MPHOSPH6, BTG4, E2F5, GAN, CEP135, DDX10, CUL5, IRF8, TPRG1L, WDR70, ZNF276, ESPN, CDH15, DFFB, AGXT2, UBE4B, GGH, POU2AF1, FOXL1, SKP2, POU2AF2, LRRC47, MBTPS1, ASPH, SPSB1, MAP1LC3B, C16orf46, TNFRSF9, DYNLRB2, RAD1, SAXO2, CA1, MYSM1, LZIC, ZDHHC7, CIBAR2, SLC7A13, CCDC27, MEGF6, ZC3H12C, ANKRD11, PRLR, GINS2, KIF1B, KGD4, CEP104, GSE1, DNAAF1, DNAJC21, C1orf174, ADAMTSL3, YTHDF3, GUCY1A2, SLC38A8, TFAP2C, CPLANE1, CLVS1, CBFA2T3, LAYN, VPS9D1, NUP155, GPR157, CA13, RBP7, RAI14, PIEZO1, TRAPPC2L, PER3, FOXC2, RERE, SNAI3, ACOT7, CASS4, SMIM1, WFDC1, CHD5, CLSTN1, ZBTB48, RANBP3L, SPG7, USP10, TAF1C, TCF25, KLHDC4, TP73, JUN, PARK7, SPATA2L, KIAA0513, HSDL1, RAB39A, DNAJC11, CENPN, CDK10, JPH3, KCNAB2, CA6, GPR153, KCNG4, EFL1, OSGIN1, HSBP1, SLC7A5, ALKBH8, KLHL36, NIPBL, MVD, ADAD2, GCNT7, MIMS2, EMC8, RTF2, GALNS, H6PD, CDH13, TTC23L, LMBRD2, CTU2, CAMTA1, FOXF1, DPEP1, TAS1R1, HES2, MTHFSD, CDT1, CPNE7, SLC25A33, CRACD, THAP3, MEAK7, COTL1, ACAT1, ZCCHC14, CLMB, SPATA33, PLEKHG5, NPHP4, OMA1, CAPSL, FDX1, PIK3CD, CDYL2, NMNAT1, CA5A, DEF8, TTPA, CA3, ACSF3, KLHL21, RNF166, BCO1, CMIP, CWF19L2, ZC3H18, APRT, CHMP1A, ARHGAP20, SLC1A3, ATMIN, CSTF1, CRISPLD2, BANP, POU2AF3, ENO1, SLC45A1, FANCA, ELMOD1, MEX3B, HES3, RDX, AJAP1, BRIX1, COX4I1, ATP2C2, SPEF2
Column: 12864_2018_4916_MOESM7_ESM.xlsx-Table_S1a-Unnamed_2
Caption: and enzymatic processes and for HP categories related to aortic and renal disorders, and 1**7**  Table S1a. Wolf-excess genes surrounding outlier wolf-like SNPs (OWS) from PCAdmix. Table S1b. Enrichment in gene ontology categories (EGO) of wolf-excess genes surrounding the OWS from PCAdmix. Table S1c. Dog-excess genes surrounding outlier dog-like SNPs (ODS) from PCAdmix. Table S1d. EGO of dog-excess genes surrounding ODS from PCAdmix. Table S2a. Dog-excess genes included in genomic regions within ROHs. Table S2b. EGO of the dog-excess genes included in genomic regions within ROHs. Table S3a. Wolf-excess genes surrounding OWS from the lowest FST between CWDs and Carpathian wolves. Table S3b. EGO of wolf-excess genes surrounding OWS from the lowest FST between CWDs and Carpathian wolves. Table S3c. Dog-excess genes surrounding ODS from the lowest FST between CWDs and German Shepherds. Table S3d. EGO of dog-excess genes surrounding ODS from the lowest FST between CWDs and German Shepherds. Table S4a. Wolf-excess genes surrounding the outlier wolf-like 10-SNP blocks identified from the lowest FST between CWDs and Carpathian wolves. Table S4b. EGO of the wolf-excess genes surrounding the outlier wolf-like 10-SNP blocks identified from the lowest FST between CWDs and Carpathian wolves. Table S4c. Dog-excess genes surrounding outlier dog-like 10-SNP blocks from the lowest FST between CWDs and German Shepherds. Table S4d. EGO of dog-excess genes surrounding outlier dog-like 10-SNP blocks from the lowest FST between CWDs and German Shepherds. Table S5a. Wolf-excess genes surrounding OWS from BGC alpha parameter. Table S5b. EGO of wolf-excess genes surrounding OWS from BGC alpha parameter. Table S5c. Dog-excess genes surrounding ODS from BGC alpha parameter. Table S5d. EGO of dog-excess genes surrounding ODS from BGC alpha parameter. Table S6a. Wolf-excess surrounding OWS from BayeScan. Table S6b. EGO of wolf-excess genes surrounding OWS from BayeScan. Table S6c. Dog-excess genes surrounding ODS from BayeScan. Table S6d. EGO of dog-excess genes surrounding ODS from BayeScan. (XLSX 781 kb)

Genes (199): GGH, KCNAB2, MIMS2, HES3, WRAP73, SLC7A5, CENPN, TPRG1L, RPL13, DDX10, CEP135, MBTPS1, DNAJC21, ATMIN, CA5A, USP10, PLEKHG5, CA6, HES2, HSBP1, CDYL2, DRC4, UBE4B, POU2AF1, RDX, MEAK7, ACSF3, MTHFSD, LRRC47, FOXF1, ELMOD1, PIK3CD, SPSB1, DPEP1, SLC7A13, H6PD, GALNS, KGD4, VPS9D1, ZC3H12C, ZNF276, RERE, CDH13, COX4I1, GDNF, ACOT7, CASS4, SKP2, KIF1B, ARHGAP20, PRLR, CBFA2T3, ENO1, CTNNBIP1, SPATA33, MAP1LC3B, GAN, CTU2, CA13, C1orf174, CLVS1, CLSTN1, KLHL36, RNF207, CWF19L2, FDX1, SLC45A1, MEX3B, CA1, RANBP3L, CIBAR2, DNAAF1, ASPH, MPHOSPH6, MYSM1, CAMTA1, ZCCHC14, DYNLRB2, RBP7, ADAMTSL3, GUCY1A2, LMBRD2, RAB39A, SNAI3, LAYN, C11orf87, HSDL1, OMA1, NUP155, EFL1, MVD, ZC3H18, COTL1, GPR153, IL7R, YTHDF3, LZIC, ESPN, TAF1C, SPG7, TP73, SMIM1, SLC1A3, CUL5, ZBTB48, POU2AF2, CHD5, GPR157, TTPA, EMC8, RPL39, POU2AF3, GINS2, ACAT1, CLMB, TTC23L, TFAP2C, GCNT7, RAD1, BANP, SPATA2L, FOXL1, ERRFI1, TNFRSF9, KLHL21, CHMP1A, DEF8, TUBB3, CDK10, TCF25, GSE1, JPH3, TMEM201, IRF8, KCNG4, OSGIN1, ZDHHC7, LRRCC1, CPNE7, WDR70, FANCA, PIEZO1, CDT1, AGXT2, E2F5, ATP2C2, CPLANE1, VAMP3, SPEF2, ANKRD11, SLC35F2, PER3, KLHDC4, ALKBH8, CDH15, NIPBL, IL17C, CCDC27, HOATZ, SLC25A33, AURKA, NMNAT1, BCO1, PARK7, RTF2, RAI14, CMIP, GCSH, TAS1R1, TRAPPC2L, CEP104, ADAD2, JUN, PKD1L2, CRACD, CSTF1, KIAA0513, MLYCD, TNFRSF25, CAPSL, APRT, BTG4, RNF166, WFDC1, DFFB, SAXO2, CA3, AJAP1, MEGF6, SLC2A5, FBXO31, DNAJC11, CRISPLD2, BRIX1, C16orf46, FOXC2, SLC38A8, THAP3, NPHP4
Column: 12864_2018_4916_MOESM7_ESM.xlsx-Table_S1a-Unnamed_3

Genes (162): RERE, ARHGAP20, SKP2, SPEF2, TTC23L, UBE4B, DYNLRB2, IL7R, ZBTB48, MBTPS1, AGXT2, RTF2, HSDL1, SNAI3, NPHP4, TP73, MPHOSPH6, GCNT7, ATMIN, LZIC, TMEM201, CSTF1, AURKA, CTU2, FOXL1, FOXF1, MEX3B, SLC25A33, WFDC1, KCNG4, COX4I1, PER3, MAP1LC3B, GDNF, CDK10, RPL13, CA13, MEAK7, ACAT1, ASPH, PARK7, SLC35F2, GGH, OMA1, CAMTA1, IRF8, RAD1, CLVS1, CA3, BCO1, AJAP1, DNAJC11, POU2AF1, NIPBL, COTL1, CWF19L2, NECAB2, SPG7, CUL5, CRACD, RANBP3L, BANP, LRRCC1, DRC4, E2F5, GINS2, ALKBH8, JPH3, CBFA2T3, WRAP73, CHD5, GAN, RNF207, CHMP1A, SPATA2L, SLC1A3, MLYCD, ADAD2, CYBA, CEP104, LRRC47, THAP3, JUN, ANKRD11, CENPN, PKD1L2, RNF166, GCSH, KLHL21, PIEZO1, MEGF6, EMC8, POU2AF3, SAXO2, ELMOD1, RDX, MIMS2, HSBP1, ZCCHC14, DPEP1, MYSM1, SPSB1, TUBB3, CRISPLD2, CDH15, GPR157, CA1, DNAAF1, FBXO31, RAI14, KIF1B, ESPN, CA5A, PIK3CD, FOXC2, CIBAR2, ACSF3, ATP2C2, KIAA0513, GALNS, DFFB, FANCA, PLEKHG5, CEP135, VAMP3, CA6, VPS9D1, KCNAB2, MTHFSD, ACOT7, TCF25, NUP155, DDX10, KLHL36, NMNAT1, SLC38A8, USP10, PRLR, YTHDF3, SMIM1, CPNE7, LMBRD2, KGD4, DNAJC21, H6PD, LAYN, ZDHHC7, MVD, SLC7A5, SLC45A1, IL17C, GSE1, TNFRSF9, TRAPPC2L, ZC3H12C, RPL39, ZNF276, ZC3H18, DEF8, APRT, ERRFI1, BRIX1
Column: 12864_2018_4916_MOESM7_ESM.xlsx-Table_S1a-Unnamed_9

Genes (1783): PCM1, PHIP, POLR3D, RANBP1, RWDD2A, PPP1R2, ARAP3, CDC14B, RAB11FIP1, IRAK1BP1, LARP7, R3HCC1, SCOC, NCBP2, RCAN2, UGP2, TM9SF3, UNG, GBX1, DCTD, SPATS1, COA5, HPS1, POFUT1, TMUB1, PAK2, ADAM7, BACE2, KIAA1671, CLRN3, CIP2A, PCDHB1, NFKB2, CUL4A, INPP5F, SNX25, INPP4B, ZNF483, CD180, NKX6-3, FBXO40, CRYBB1, SLC25A4, TBC1D20, AFF3, BMP1, TGFBR1, SFRP1, SVEP1, CHST10, SETD1B, RRAGD, SOX12, BRI3BP, USP53, ADGRF5, MAGEF1, RSPO3, TMEM63B, CCDC85A, ALKBH2, THEMIS, SH2D4A, HADH, FANCC, DCT, CCDC117, CYP2U1, SLC35G1, GNAO1, TNFSF10, SIRPB2, NEUROG2, RFC5, GIMAP4, MYOZ2, SGSM1, NMS, NAA25, HINT3, CTNND2, XKR7, GTF2E2, PPIL2, ANKRD6, PLAGL1, SYNPO2, FER1L5, SOS1, VTA1, KLKB1, KCNK12, TMPRSS3, TBP, TOP3B, SOX2, HSF2, KIFC3, MORC2, PITPNM2, RIPPLY2, MRPL50, TEX15, RPL31, RNF185, THUMPD2, TESC, DNAJC19, EIF4EBP1, AP5S1, STK11IP, ISCU, SLC39A14, RNF215, IGF2BP2, P2RX4, STN1, PTPN3, PLPP5, PISD, LRP2BP, EIF2B1, GNRH1, UBE2J1, NIFK, COL25A1, SLC8B1, ZNF775, CCT8L2, MSH6, SENP5, ELMOD2, TRIML1, RRH, REPIN1, ZAP70, GOT1, LRRC74B, COX17, GOLGA7B, RRP1B, ERLIN2, PCDH12, TMEM273, SLC23A3, ANK2, PSME4, PLBD2, ADRA1D, KMT2C, ETV5, PRNP, CFAP36, CPNE2, ZFAND2B, WNT8B, WSCD2, FAT3, PRLHR, FAM184A, CNPPD1, NAALADL2, ESYT2, CYP2C18, RAB20, CDK5R2, OSTC, ZNF142, CCDC60, EXOSC1, UPB1, EPB41L2, ZBTB2, GALNT7, UNC5D, BCS1L, MARCO, RWDD4, NCOA7, PITPNB, HMGCLL1, ENPP4, PPTC7, ATL2, PDE5A, CCDC110, THAP1, MYOF, MTHFD1L, LZTS1, RPS27L, BPIFB1, LIPK, ZNF366, DYNLT2, TSPYL4, FGL1, NOP56, SUFU, DES, ELOVL6, RAB35, TRIAP1, MTNR1B, TSLIG2, ADORA2A, MMP2, C22orf31, ASCC2, CAMKMT, DOCK10, MYNN, KLHL22, MRPL14, ZNF664, RPL22L1, TMEM245, DPYSL3, WDR86, SDSL, ADGB, PCDHGC5, SLC25A1, ANKRD33B, TBC1D12, SNAP29, SFXN2, GALNTL5, SHPRH, TMEM132B, ACTL7B, SLC35D2, FAM53B, MED13L, TMEM120B, GPR180, PIGX, INA, ATXN2, SLC67A2, TTI2, MORN4, CEP68, ANKRD66, STXBP5L, FAT1, SH2B3, OSBP2, MYO18B, VPS26C, XDH, MDN1, HCRTR2, HMGN3, NIPSNAP3A, TCHP, SETD6, ANAPC5, TBC1D9, BDH2, ARHGEF7, ACTR2, ZNF10, TPST2, INPP5J, C6orf120, SLC18A1, RHOBTB2, DDHD2, POLR2C, EHBP1, PGAP4, ARL2BP, LRRC31, CH25H, MORC1, POLB, TXLNB, PDLIM3, NOX3, CLDN10, USP37, SMPDL3A, ADAM18, DNMBP, ARVCF, ERLEC1, RTP2, PUS1, HRG, YEATS2, ANKRD39, WDR4, IL15, TAS2R1, LOXL2, SF3B5, ZFP36L2, VIP, ZC3H12D, HIP1R, COL10A1, WRN, MGST2, TTLL4, PHF10, PELI1, STK36, GINS4, ANKRA2, SLC18A3, NFKB1, KATNA1, PLCB4, S100B, SLC3A1, RHBDD3, INSIG1, ITPA, MMP21, FCHO2, IRF2, MT4, DZIP3, PLPP4, HIRA, ZNF462, CLIP1, RAD23B, DRC7, SST, RSPH14, NPNT, GRK1, CYP4F8, PHYHIP, DKK2, MAN1A1, KCNH2, MTRR, F10, DYRK1A, EPAS1, ALDOB, AP2M1, CNTN5, CHRNB3, SH3RF2, RAN, PCMT1, PLEKHB2, LIPA, BBS2, LRIT3, HM13, NDST3, ASF1A, PGAM5, HELT, SLC37A1, MAST4, MCM8, TNPO1, PCP4, SFRP5, TGDS, AIRE, GCN1, PRSS35, WDFY4, SLIT1, CHEK2, OTULIN, CHERP, TBCCD1, SLC8A1, ADRB3, SLC25A2, MKKS, DTX3L, AP3M2, TGM6, TMC2, ABCC2, CHRNA6, DOK2, PDCD2, SGMS2, TMEM131, GIMD1, ZNF135, CDC5L, MKI67, SERINC1, CMKLR1, C3orf70, CAMK2N2, TSN, FNDC3B, VGLL2, CCAR2, TTC14, ALPK1, SLC7A4, RNF20, GIMAP6, ADGRD1, BARD1, VWA3B, ZMAT4, AARS2, ARL6IP4, SNAP25, RNF146, AFG2A, EPM2A, GOLGB1, EPHA7, EPS15L1, ABITRAM, CSTB, TRAT1, BAG2, TANGO2, PDRG1, GHSR, ORAI1, DAPK1, UQCR10, NEFH, SLC7A2, KLF4, FSTL1, SUDS3, CASP3, SDCBP2, PCNT, RGS10, TIFA, CENPW, ADCY2, DNMT3B, C4orf33, SPEF1, SAMD3, LZTR1, FETUB, LRRC18, NT5C2, PARL, CFAP91, RBCK1, ADGRG1, MMP15, RNFT2, SNRNP35, RFLNA, MTRF1L, IGFL3, RELL2, LRRC58, BMPR1B, TTLL9, CEP295, NPAS2, PLD1, TRMT2A, SEC24B, SPOPL, PIWIL1, NOC3L, CCT5, MTRFR, SFR1, PITX2, GIMAP8, MGAT4D, EZR, ACTL7A, NHEJ1, ARHGEF38, CSTF2T, THAP7, FGF1, CYLC2, PIWIL2, CCDC88A, TCF15, SKIL, CRTAC1, HSF2BP, MANBA, MCFD2, USP30, VPS8, SCARB1, ADAM32, UBTD1, UGCG, PIKFYVE, KMT5A, THADA, SEC23IP, PRSS12, INVS, TCTN1, MX1, FAM3B, PHACTR2, CABIN1, OGDHL, CLGN, RHOF, TIMMDC1, JAG1, CCDC39, PNKD, IKZF2, EXOC6, HTRA1, PCDHGA1, CHMP7, TNIK, MVK, SLC68A1, RND3, RASA3, ZMAT5, DIABLO, ERCC6L2, VPS29, TBX1, MAPK8, RSPH1, SERAC1, ACTRT3, SMOX, DNPEP, UBE3C, BPIFB4, ZNF777, HORMAD2, PRKCE, SDF2L1, ATE1, TMEM74B, BDH1, FBXO11, SLC4A11, UGT8, ADIPOQ, ZNF367, EAF2, F11, IDO2, TIAL1, PTPRE, TRA2B, EFEMP1, YPEL1, HMGN1, AOC1, TTC7A, PRXL2C, CRYBB2, DGCR2, ADGRA2, TMEM181, SF3A1, PXMP2, EGF, ZC2HC1B, SI, LHX5, PARG, CCDC62, PSTK, PTPRK, HCLS1, ADAM28, UGGT2, GPR17, ARHGAP22, CLASP1, HOGA1, ROPN1L, SENP2, HVCN1, GAS6, KAT6A, AKAP7, ABCB6, MAP4K4, TRIO, UFD1, FXR1, PHETA1, ZNF319, DOCK5, TSPYL1, PCDHB15, PAPSS1, UBE3B, SCAF8, GSTCD, DIAPH1, RAD21L1, C20orf96, MAP4K3, CFAP251, ENC1, EPB41L4B, ARHGEF33, SCLT1, PALM2AKAP2, SART3, EIF2B5, NWD1, GMPPA, CCL20, SHLD1, PIK3R1, CAMK2D, PCBP3, FBXW8, VPS54, PPP1R3C, NOC4L, ANKRD37, IGSF11, LCA5, TMEM17, ASH2L, POGLUT1, TMEM233, DAO, TM9SF4, UXS1, OSM, HDDC2, CYP39A1, CNOT1, PLA2G2C, SRXN1, SIRT4, GALM, TACC2, SUN5, ANAPC7, NAXD, KCNA5, ASXL1, ENPEP, PTPRN, MIX23, NKX1-2, CRYBB3, GFRA4, PARP9, TCIM, OR13C4, CASP14, ELOVL3, DUSP18, PLEKHG1, MAP1B, PTPRA, CACUL1, CFI, PCED1A, DNAJC25, TFCP2L1, ANK1, GAR1, CCDC61, HSPBAP1, VIPR2, FAM216A, CYP27A1, UCP1, CARTPT, UFSP2, C10orf120, CHAT, ALG2, ATP5MK, BPIFB6, FHIP2B, TMEM39A, ANKRD1, SLC20A2, ACADSB, MAP3K13, TCN2, ACAP2, ADGRF1, DZIP1, KIF3B, CRKL, SNTA1, SRSF7, GPR26, INSYN2A, CALHM1, TENT4A, ZNF703, ELP1, PPP3CC, NDST4, TMEM247, PTH2R, KHDRBS2, UBE2QL1, CYP27C1, HGD, CAMKK2, LHPP, GRXCR2, CDK5, PLEKHA1, PPP2CB, SLC9D1, ANKRD13A, C10orf71, PURG, CYB5R4, TACC1, PLAGL2, SUSD2, LIPJ, SLC2A2, TUBGCP3, NDUFB4, PRIM2, VPREB3, GPR151, ABCA12, PNPT1, IGSF5, ICOS, ADAM33, MSI1, HIVEP2, CDC25B, CRLS1, TAOK3, FASTKD3, CFAP65, CISD2, PES1, B3GNT4, RAP1GDS1, RAB8A, PAXIP1, DERL3, TAL2, GAS1, BCL11A, CUL3, NUS1, PAK5, HMX3, NUP43, SMIM19, MCM9, NDUFS6, NDRG4, EFCAB8, CCM2L, CFAP263, HRK, RAB23, CEP19, RUFY4, HIF1AN, CD86, CALR3, CNTNAP5, ZNF862, BMP5, RGS17, COMT, LGI3, SSH1, STOX2, ERBB4, FFAR4, TULP4, PAX2, TMEM178A, OXT, FAM178B, AMER3, MEIS1, HTR5A, FANCF, PEBP1, NRSN2, SOCS5, RBPMS, SERPIND1, TXNRD2, LIPH, BCR, UPF3A, TFIP11, SEZ6L, STAR, SLC9A2, CCT4, TLR3, TFF3, PLA2G3, NSMCE4A, HECTD4, NCAPG2, NLRC5, C9orf152, WNT10A, IL1R2, ABCF3, CES5A, MRPS27, PPA2, RTN4, SASH1, PHC3, POFUT3, COX4I2, RFX8, MTRES1, STK16, MORN3, TMEM38B, CHFR, FRA10AC1, PPIL4, TMEM41A, MCF2L, BUB3, BCHE, TMEM182, THOC5, IL21, CDK7, FGF17, MN1, EHD3, AP1M1, NF2, GBF1, CLDN11, ZNF467, CHUK, DDX51, PPP4R3B, AOPEP, HSPA12B, CYP4F22, SLC44A1, SORBS3, MARCHF6, LPL, HR, OAT, MRPS26, ACYP2, FERMT1, PRELID2, NEFL, MTIF2, SPTBN1, ZNF782, ABCG1, UBE2N, CCDC157, NUP93, CIT, SPEG, MNX1, RRP1, PPP2R2A, HTR3D, GALNT12, MTUS1, ANKRD2, LPAR1, DHX37, MELTF, KLHL24, EP400, MEI4, DRC11L, HELLS, PTCD2, ATPSCKMT, AKAP8L, BIN1, CNNM3, ARFGEF3, ZFP42, CALHM2, PLA2G2F, P2RX7, ACAD10, SLC36A4, PLA2G5, LAMA2, CDC45, KCNJ15, PCID2, SPECC1L, TFF1, ADARB1, BCCIP, CYP4F3, CCDC116, DUSP26, C6orf58, EIF4ENIF1, SH3BGRL2, RNF150, LRRC43, HSPB8, ADAMDEC1, HGSNAT, MRAP2, PCDHGB1, LAMP5, RILPL2, GINM1, GRTP1, CCDC179, GIMAP1, TMEM239, HECA, CPXM1, SLC1A4, AGPAT3, LMAN2L, PARP15, HTRA4, HS3ST5, WBP1L, CPXM2, PTPN20, ATP6V1B2, DNAJB2, HCK, SMPD4, PATZ1, MAML3, PLEKHH2, UPK1B, FASTK, EPCAM, NRG1, UBE3D, PDCD11, MMS19, STK32A, LRRN4, DRG1, PRIMPOL, PLLP, KCTD16, ADAMTS16, ERCC3, TTC28, BTF3, KREMEN1, SNAP91, TAF7, RRP12, PSME3IP1, RARRES2, ASPHD2, TM2D2, DNAH5, ASB10, TUBA3E, CYP4V2, HHEX, CHAMP1, RNF122, RNF25, PCGF6, SEMA4C, NOS3, LIMK2, SELPLG, TMPRSS2, ABCG5, PTPRN2, NSD3, CRIPT, CASR, CLIC5, MYO1H, CENPU, TRIB3, CCDC92, GLI2, MASP1, SAMD7, LDB1, KCNA1, KCNIP2, ARHGAP31, DUSP15, LAMP1, CLVS2, UBE2L5, BCKDHB, WDPCP, UNC5C, ULK1, ST6GAL2, AKAP8, ADAM12, ABCC4, SLC5A1, TBCK, SRBD1, CNNM4, ROS1, NLGN1, PIK3IP1, SFTPC, SRSF9, ELOVL4, SLITRK3, DGKG, PEX5L, BICDL1, CWF19L1, INPP4A, BPIFA1, SLC38A7, GABRR2, CEP162, HPSE2, TAF9, CD80, MTFP1, LIPF, VRK2, SLC35E4, FBP1, RIMBP2, PLCE1, ACACB, EGR3, REL, ECE2, DOK4, TDRD6, CREG2, IKZF5, PHF14, SPRED2, CDKL4, IDH1, VDAC3, ZNF70, ARPC2, SLC15A2, ADGRG6, SRRM4, THSD7A, FOXN2, KNTC1, MAK16, OGFOD2, GUCA1C, PRKG1, NIPSNAP1, OXER1, SPTSSB, COL15A1, TBC1D8, CFAP410, SEC24D, PFKL, FGF2, OTOL1, SFSWAP, ELF2, B3GNT2, ATP2A2, FOXN4, PDE6C, FOXI2, ATRN, CRACDL, NOAZFP, MGARP, MMAB, PCGF5, PERP, MT3, NMD3, TENM3, FBRSL1, ZNF518A, SLC1A6, CFAP58, RAD9B, CNNM1, NR1I2, LCOR, HIC2, FABP2, POPDC2, ZCCHC8, ENPP5, ADGRG3, FAM168B, PDLIM1, ACTR1A, GEMIN6, CCDC170, HPS4, DLL1, ASCC3, KCTD10, ARID1B, ZNF596, NCK2, PSMF1, CCNJ, EML6, DHX32, TBX5, HACE1, NUB1, LSM1, PXN, COL4A1, PLAC8L1, OGA, ARMH3, RAB36, INTS12, PPP2R2B, HTR7, LETM2, FAM110A, TMEM132D, IRX2, VWA5B2, SLC4A3, TGM3, ARHGAP18, RSRC2, TCTN2, CPN1, PLPPR1, YWHAH, GNAZ, SVIP, BCL7A, CENPE, GPBP1, SRD5A1, DGCR8, LHFPL7, ADAM9, SH3PXD2A, NEK7, BEND3, ARHGAP42, PGR, CCDC102A, BDP1, XRCC2, SEMA5A, JADE1, BANK1, NPS, VIL1, GPAT4, DENND10, SYNJ2, CAPN11, ANKRD10, LRRC27, DELE1, DDX55, LIMS2, SLC7A11, PRKCI, GINS3, OLIG3, UTP15, WDR72, GTF2H5, RNF14, PPRC1, PGLYRP2, SLC11A1, TPX2, WWC2, HTR3C, RSPO4, RNF34, GPR33, ACTA2, MT2A, LGI1, PKDCC, TBL1XR1, ADAD1, TNFAIP3, CRYGN, ARL3, MRPS9, GRIN3A, STX11, MED10, GAB1, TEX36, CYP26A1, BPIFA3, USB1, DCPH1, NOS1, TEKTL1, RBM19, FNDC1, APOD, AKAP12, DVL3, SFXN4, IL2, PKHD1, ZNRF3, REEP4, CSGALNACT1, KCNU1, BPIFB3, DPP6, CEP55, HDAC3, B4GALT4, CIAPIN1, ZNF510, CFAP43, PSMB1, ARHGAP26, TDRP, MX2, FAM124B, DHX57, SIX3, COL21A1, ATP6V1G3, RASL10A, RSPRY1, FAM162A, ETNPPL, GIMAP7, GPR45, SLC12A3, CSTA, GSTO2, RABL3, VPS16, TRAFD1, ECHDC1, LATS1, AIFM3, FAM120B, ABCB8, FAM149A, GRIK2, CYP17A1, NDFIP1, CUTC, SRRD, ZNF84, PCDHB2, DRC5, REV1, SPTLC3, FAM222A, EBF2, PANK2, LRRC7, BBS12, WNT6, XPO7, PPM1L, TUBA3C, MAPK1, PRSS54, HSH2D, TMEM38A, ABCC5, MYCT1, COL17A1, SNX9, IKBKB, SEC61B, STAMBPL1, ETAA1, COMMD1, KNG1, HMX2, CABP7, TBX3, VSIG10, HECTD2, TPM4, ZDHHC8, STC1, ZDHHC14, CHST15, FCHSD1, ZDHHC16, KIF20B, SFI1, CNOT9, OGFOD1, PLCD4, RAB32, HDAC2, CMBL, PSD3, CTNNAL1, STX2, EIF3A, ERG, CTDSP1, INTS10, PLA2G2D, NSFL1C, TGFBRAP1, ABRAXAS2, C22orf15, RAET1E, LRRC34, B3GALNT1, OR13C8, SEC31B, DCBLD1, PPP1R21, MEP1A, ERLIN1, CDK5RAP1, F7, GOLGA7, ACSL1, CEP85L, IFT81, NYAP2, GPBAR1, PRR14L, MSH2, KANSL3, MMP11, KRABD3, CCL22, TMEM176B, NCOR2, GIT2, BPIFB2, ANKLE2, SHOC1, ESS2, CUZD1, GPR156, AHSG, ABCG8, KDM2B, ABCB9, L3MBTL3, ENPP6, ATG9A, P2RX6, GFRA2, FRG1, NSUN2, FANK1, MGAT4A, BMP2, MAP3K7, ECT2, SLC35E1, POLE, TMEM151B, USP38, BACH2, NMBR, LPCAT2, FGFR2, CBFA2T2, RPP30, OBSL1, IRX4, MARVELD2, RILPL1, LARS1, FHL2, SORBS1, CHPF2, RAB1A, BKGD, MTMR3, TFF2, C19orf44, MED15, ATP11A, METTL14, UBXN8, SLC52A3, DLG1, CASTOR1, MAP6D1, ASAH1, PSMC6, PPP3CA, AP1B1, KCTD9, C22orf39, EMID1, ARHGEF4, GIMAP2, YDJC, HABP4, DNTT, HSCB, SYDE1, SLK, FBXO5, BAAT, DEUP1, ERMARD, C10orf90, UBOX5, LOXL4, CASP8AP2, PPM1F, SLC7A14, ENTPD7, STX17, FSD1L, HNRNPLL, ZNF140, TACR3, CLTCL1, PCDH18, MAVS, C2orf80, EPHB3, RAD17, NHSL1, DDRGK1, ANKRD22, BRWD1, PITX3, GRK5, COX15, ITPRIP, WSB2, SLC9B2, ZCCHC3, BTBD16, ZWINT, PLEKHA2, TMEM212, PRDX3, POMK, PKIB, LRRC75B, CFAP96, ATP6V0A2, PROC, NKX2-3, RFC4, PGLYRP1, KSR2, ST6GAL1, SLC30A5, PDE9A, SORCS1, ATP4B, POU3F3, TRAPPC11, MDH1, TRDN, AMFR, FRK, HPS6, KPNA1, FAM241A, PUS10, SBNO1, DEFB119, PPM1B, RBP4, SIGLEC1, C10orf62, PSD, TAGAP, PRND, DYNC2LI1, PDXK, ILDR1, TMEM119, FGFR1, CNOT11, NT5DC1, NOCT, ZHX2, FAS, FBXO30, HPD, PYROXD2, TMEM116, HSD17B3, CTSL, CFAP97, SORBS2, PRKAB1, BLNK, CCDC28A, FBXL15, POU4F3, OTULINL, GFRAL, TAB2, CIB3, NDUFV3, ADGRF4, BPIFA2, NUDT18, MAP3K2, PDLIM5, NKX2-6, CD2AP, RSPH3, ATP6V0E2, AAMP, EIF4A2, GNPDA1, COMMD7, ABRACL, GSK3B, PCDHB4, TMBIM1, HEBP2, SLC39A8, DCUN1D2, RHEB, REM1, DKK1, EHHADH, LEF1, SPRY4, CLHC1, LRP11, ASIC4, SYTL3, SPATA16, PIGF, TEX10, COQ9, VPREB1, PKD2L1, FANCL, MAPKAPK5, AVP, ZFYVE27, PPP5C, FASTKD5, PDCL3, EIF5A2, OR2K2, IWS1, HACL2, CITED2, CORO1C, GTF2E1, GAS2, DMTN, FSHR, USP34, SCARF2, TMEM242, RPS17, RPS27A, ECRG4, CDCA2, PLA2G1B, TPD52L1, GAS2L1, MYLK2, AIG1, ZNF451, TCERG1L, SLC35F1, ANKEF1, FAM161A, DOP1A, AFTPH, LIPM, PGAM1, DENR, TBC1D32, MCCC2, TCERG1, TXNDC8, PGM3, PTPRC, SLC25A27, TTK, SACK1B, FBXO21, PDYN, GRK3, DKK4, BRAP, TMEM176A, BRF2, ERP29, DNAJC3, TRAM1L1, ING2, PREPL, ASIC3, RHOQ, TEX29, SPMIP8, SEC14L4, EDRF1, UROS, FBP2, ENTPD4, VWC2L, FKTN, LONRF2, OCLN, AP1AR, TRIM8, ATP6V1E2, ARHGEF28, VSTM5, WDR11, BIN3, DNAH10, SMARCD3, WDR5B, SLC35B2, LRPPRC, TMEM200A, NOTCH3, SETD7, PRKAG2, OR13F1, TCTN3, ERCC6, BAG3, IL31, BLOC1S2, DPYSL2, GLTP, GNB1L, PCDH1, NEURL1, CENPH, PI4KA, MCUB, SVOP, LIF, CDKN2AIP, ANKZF1, PDGFRL, EBF4, MPHOSPH9, SLC4A2, RNLS, GALNT11, ZNF189, ALG3, NXPH2, MORN2, CUX2, ALDH18A1, DST, XPO1, PRKAG3, DRGX, FZD10, ADGRG5, TSPAN5, GPR160, COL4A2, IQCB1, SIX2, BAG4, CRYGS, NCKAP5, PCDH15, FRRS1L, FBXO25, KCNJ6, EML4, FABP7, ADPRH, TAF5, PTCH1, ADAT2, SMARCB1, LRRIQ4, ESR1, CNNM2, CDC16, DEPDC5, DMBT1, STPG2, CRYBA4, MLXIP, PNMA2, MRPL36, MYO7B, DAW1, CUEDC2, PLCB1, GJE1, ANGPT4, PLA2G7, GLB1L, CALHM3, UNC13C, CHCHD10, SORCS3, CFAP90, UBASH3A, SNPH, FAM204A, SLC25A37, TRMT11, HSP90AB1, TUBA4A, PIK3AP1, ABCA1, PARP14, GTF2A1L, CX3CL1, BRD4, BLTP1, RAB11FIP2, TET2, TMEM255B, STK35, CARS2, R3HCC1L, HAAO, DOCK1, BEND6, TRAM2, ZNF74, NCEH1, SYNE1, MED17, ACTR1B, CXCR4, GJA10, CCL17, CHAC2, RMND1, TFAP2B, GRM1, SCD, AGAP3, C5orf52, ZRANB1, CCDC125, NUBPL, IRX5, DNAAF9, RASAL3
Column: 12864_2018_4916_MOESM7_ESM.xlsx-Table_S1c-Unnamed_2

Paper: PMC6043967 (part 1 of 3)
